Paper: PMC12524746
Source: Rummagene, which extracts columns of genes from supplementary tables. Genes are given as human symbols even where the study used another organism, and not in the table's order.

Column: ijms-26-09481.nxml-Table_2-Mapped_Gene
Genes (5): AGPAT3, CNTN3, EBF1, PHACTR3, RRP1

Column: ijms-26-09481.nxml-Table_3-Gene_Mapped
Genes (9): ANKRD36B, BTG3, HS1BP3, LAMA2, NT5C2, PPP1R12C, PXK, RDH13, SLC25A37
